Paper: PMC9372044
Gene lists read by software from the paper's tables and supplementary files (Rummagene). Names were converted to human gene symbols, whatever the organism studied; row order is not kept.

Column: 41598_2022_17735_MOESM1_ESM.docx-0-Gene_symbol
Caption: × KLRC2 expression. Functions of the 13 prognostic genes were showed in Supplementary Table **S1**  Supplementary Information
Genes (12): ADRA1D, NPY, F13A1, SAMD9L, FGF4, FGL1, CDH12, CD1E, LIM2, OTX2, GAGE2A, ZFP42
